Paper: PMC10238472
Gene lists read by software from the paper's tables and supplementary files (Rummagene). Names were converted to human gene symbols, whatever the organism studied; row order is not kept.

Column: 42003_2023_4961_MOESM3_ESM.xlsx-S1-external_gene_name; 42003_2023_4961_MOESM6_ESM.xlsx-S4A_AD_P_vs_Control-external_gene_name; 42003_2023_4961_MOESM6_ESM.xlsx-S4B_AD-P_vs_Control-external_gene_name
Caption: individual protein level was significantly reduced with an adjusted p < 0.05 (Supplementary Data **1**)  Supplementary Data 1
Genes (1603): RDH11 STRADA RAB21 GAPDH RAB22A CHID1 TSFM SYT7 VPS52 RPS25 BECN1 PFDN4 RPS28 HDHD2 SCO1 SDHB EGFR SFXN5 SEPTIN4 GABRA1 WIPF3 LIMCH1 RPS12 SCAMP5 RUFY3 ROCK2 ALB PPP1R9B CSRP1 STK39 CISD1 KGD4 HMGA1 HBP1 ARFGAP2 PRKCG DLAT AFG3L2 MRPL27 ATP13A1 KIF1A FAM171A2 BCR MPP7 AHNAK2 CC2D1A GLUD1 C2CD2 SLC17A7 SLC27A4 PCCB RPL30 TMX4 APOL2 PRKAR1A GDPD1 FARSA CYCS C2CD2L CST3 RUVBL1 ACSF3 VPS26B IDH3B MAP2K2 CRYAB PFKM ATAD1 UBA6 GDAP1L1 REEP5 CFL1 UQCRFS1 CAP2 NNT RAB11B KRT14 BAIAP2 CHMP1A TSC1 TSLIG3A PSAP SYNCRIP DCTN3 SYT12 CAP1 PDIA3 CAST ATP6V0A1 CDC42BPB ADAM23 VSNL1 DNAJC11 MRPL50 ATCAY HSP90B1 DDB1 DCXR TBCB OPCML SEPTIN3 RAB5B DLGAP3 CAND1 PCSK1 PKM CORO7 MIEN1 ARPC2 MAT2A NSF LARS1 PTEN SCFD1 SDHA PPFIA2 RAC1 PPIA PSMB6 NDUFB11 RPL35A CC2D1B KCMF1 NEDD4L STT3B MAP7 UQCR10 OPHN1 MOBP MYL6 MAOB IDH3G TOLLIP PDXK RAPGEF2 MTOR RPL28 CAMK1 PAFAH1B1 GRPEL1 MYO5A DCLK1 CPT2 CADM3 BCAN ADD1 RNH1 PALM HSDL1 KIAA0513 CLDN11 NEFL ERC2 MTMR1 KIAA1217 CRYZ COXFA4 INPP4A AP2A1 ISCU MARS1 CALR PSMD4 SEPTIN5 TPI1 RRAS2 WASF1 OGDH NDUFA13 ACTR2 THY1 ATP5F1D RFK GAPVD1 PEX5L DGKB NCAM1 EMC1 DLD OGT STRAP ACLY TANC2 AP3B2 SARS2 PSMA1 HBB HSP90AB1 ATP5PO SRPRB TTLL12 TUFM SPTBN2 FKBP4 NDUFAF6 PHACTR1 SRGAP3 SCN2A RAB18 GJA1 STAT3 TUBA4A AK5 SEPTIN10 SLC1A2 EZR NEFM ARFGAP1 MPP1 LRRC40 TMEM245 HIP1R TNPO1 DYNC1LI2 AIMP2 EPB41L2 NDUFA7 AHSA1 GPHRB LZTFL1 PRKAG1 CHCHD6 AIP PHYHIP MDH2 SPTBN1 ATP8A1 RAB6B SCD5 FKBP8 GAS7 HAPLN4 VDAC3 NPM1 COX7A2 CPNE4 CYB5B CBR1 LARP1 ITM2B CANX LANCL1 PI4KA OTUB1 SEPTIN11 PDE2A GET3 HMGN2 CDC42 SLC2A3 PRNP MAP2K1 RPL13 ATP6V1C1 SRI EIF4H HADH LETM1 ENPP6 SCAI GRK2 MRPL3 TPM1 CEP170 ACAN SYNE1 NDUFS7 NDUFA5 EIF2S1 WIPI2 AQP4 SGTA EFHD2 ALDOC ARCN1 RPL23A KARS1 NDUFB6 YARS1 RPS16 TECR GLRX5 NAP1L1 OXCT1 SNX27 MEAK7 RPL7A L1CAM PTPN5 AGPAT3 RASGRF2 UBE2N TFAM DNM1L NME1 ARL8A PRKAR2B ATP5ME LRRC59 PSMC6 ATP1A2 PPP2CA ABI2 NDUFB10 CAMSAP3 UQCRC2 FARSB DIP2C IMMT MRPL47 KCNAB2 RALA AIFM1 MVP GNAI2 DCTN2 RTN3 AP1B1 SNTA1 GAK RPS4X CORO1B UBA1 RGS7 UQCRC1 TPM4 RPL18 STIP1 ARPC1A HNRNPA3 ATP1A1 SV2A ADAP1 PEA15 CYFIP2 NUCLEOLIN ADAM22 UBR4 NAA30 ACTR3 SEC23A SNAP29 ANXA6 GIPC1 DYNLRB1 RPL10 SRR FN3K ASNS GLUL WDR41 ATP6V1D WNK2 ATAT1 PSMD13 AHNAK ALDH7A1 PADI2 NDUFA9 ALDH18A1 MAPRE2 DNM1 PPP2R1A EFR3B COPS6 DYNC1I1 GRM3 PGBD5 BNIP3 NDUFS3 RPL14 WDR47 ANXA7 TSG101 CAPZA1 PDXP RPL31 PDHX AKAP5 SDR39U1 PTRH2 IARS1 ALDH5A1 TOMM70 PRDX6 EIF4E APEH LDHB BAG6 IQSEC2 SET SH3GLB2 EEF1A1 ALDOA MICOS13 PLEC PTPA EXOC1 PRKCI DMXL2 USP10 LANCL2 SEC22B USP7 SFPQ HSP90AA1 NDUFS2 PA2G4 PLP1 OLA1 EIF2AK2 TAGLN3 COMT VAC14 CCT6A WDR7 CPNE6 MAIP1 DPYSL3 CAPNS1 STX12 ARMC10 ATP5MF EPDR1 VAMP2 FECH SCYL1 GOT1 DCLK2 GART GABRB3 CLPB SHC3 SYNPO ZNF207 NDUFS1 OSGEPL1 RPL17 CTTN GNB2 HSPA12A NDUFB9 RAB35 WDR37 C2CD5 ARL15 TRNAU1AP NDUFS6 MAP4 MACROD1 GABRB2 TRAP1 KCNA2 ALDH3A2 TLN1 UQCRH EEF2 RPL6 NCALD MAOA PEX11B VPS45 ABHD11 SRC WDFY1 PTPN9 DST MCCC2 DDX1 RPS7 RAB11FIP5 MMUT TGFBRAP1 FSCN1 DYNLL1 FTH1 NAP1L4 CS ARL3 USP5 PPP2CB TMEM35A ANLN KRT1 DLG2 ACAD9 ABI1 COPA BSN EIF4A2 RPS3A DPYSL4 CIT CCDC6 CTNND1 PPP2R5B KBTBD11 UBE2Q1 OGDHL TMOD2 TPPP IPO5 BZW1 STRN NDUFV1 ARHGAP39 RRAGA GABRB1 GLS DBNL HSPA4 PRDX5 ITPKA SLC25A12 HADHB ANKMY2 GNAO1 FTL VIM SBF1 SPHKAP CLIP2 DNAJA2 TBCD DBN1 CCT4 PCLO SPAST HUWE1 DHRS7B ACTN2 ANKFY1 NRN1 ATP6V1A CSNK1E GLIPR2 RANBP1 VTA1 INA GHITM CTSD RPS6KA2 PTPN23 ECHS1 NUDT2 SACM1L BDH1 HSPH1 PRKCB RPL3 HTRA1 FARP1 CTPS1 ACTN4 FKBP2 COASY PRODH CUL4A STRN3 CARM1 HNRNPDL UCHL5 CACNB4 MAPK10 LGI1 PDHA1 TLN2 FAM120A KAZN HACD3 HSPA8 SND1 CAMKK1 SSBP1 RAB3A SLC16A1 AGK ECHDC1 ABHD12 CAPN5 EIF2A CMTM4 PDK3 BCAP29 OLFM1 PURA RHBDD2 BCAP31 TBC1D9B VDAC1 SPTBN4 DNAJB2 EIF5 PGRMC1 FBXO2 SNTB1 DIRAS1 RPSA RPS17 MLC1 CTNND2 PSMA4 ATP5IF1 CNDP2 TXNRD2 MAP2 ACOT1 CDC42EP4 BRI3BP NAGK AK4 TRAPPC4 DYNC1H1 EIF3C COPG1 NDUFS4 PPP3CA MYH10 DHX30 PALM2AKAP2 UQCRB OXR1 CYB5R1 PDPK1 ACACA ROGDI AP2M1 ATP5F1C DNAJA3 ENDOD1 PRAF2 PFN2 THEM6 PCBP1 SNAP91 EPB41L3 MLF2 RAP1GDS1 S100A8 ECH1 DNAJB4 NDUFA6 WASL AGPAT5 RYR2 CDH2 HSPA5 NFU1 ARL2 ACTB RBSN PRKCE ATAD3A RASAL2 MICAL3 RPLP1 AGAP2 RAB1A ACTR1A PLPP3 PIP4K2B PTPRZ1 LDHA CCT8 NDUFAF4 NAMPT YWHAH RPS5 SYP MYL6B SLC27A1 PPFIA3 PREPL PPP2R5D PSMD11 ELMO1 SOD2 ADGRL1 GSTK1 GABBR1 ANK2 PSMC2 DNM3 DDX6 GNA13 MPP2 ACBD3 PTGR3 TPPP3 PLEKHA1 PEX14 NDUFB7 NGEF EXOC4 GABARAPL2 SNPH CYC1 ATG9A TJP2 PFKP CNP SPTAN1 CD81 ATP6AP1 DAAM1 HACD2 ADCY2 DENR NDUFAB1 ALDH2 GNAI1 RPL15 ATP2B4 OPTN TUBA1A FLOT2 TMX2 SEPTIN9 SMAP2 HSD17B12 UFL1 BLVRB DLG4 KCTD16 UNC13A RPL13A ITPR1 HNRNPK AP3D1 NDUFS5 SNX32 SFXN3 PC PGK1 CKAP4 MOG FLOT1 CAMKV AP3S1 RPL22 ARFGEF1 ACTN1 MAP1A SYN1 ACSS1 UQCRQ RTCB RPS19 CLTB HOMER1 CDH13 TRIO VAPA LGI3 RPS14 SH3KBP1 RPS18 GPX4 TSC2 HSPA1B ATP2B1 RAP2B TBC1D10B NCK2 VCPIP1 NCAM2 PTGDS PHB1 OSTC KNDC1 HNRNPU RPS2 VPS53 MYO18A LRRC14 OSBPL8 SLC25A3 BCAS1 CADPS CAMK2D AGAP3 NDUFA12 KRT10 ATP5PD ATP9A VPS16 PPP1CB COPS2 FLG2 RAPGEF4 RPS3 HTT PSMC1 VPS50 CDK5RAP3 SUCLG1 RTL8C RPL5 PRKAA1 IQSEC1 ACYP2 MAP2K4 GPR158 PITPNM1 IGSF8 ADGRL3 RGS17 H1-10 LETMD1 C2CD4C CARHSP1 CLTC EXOC6B RAB3GAP2 SEPTIN8 DPYSL5 PTPRA TBL2 AP3M2 MAP3K5 CSNK1A1 TUBA8 SQSTM1 SNX5 HP1BP3 TUBB4B CSE1L KIF5C PRDX1 LSAMP CNTNAP1 FASN HMGN4 RPL11 TOMM40 LLGL1 LYPLA2 ACAA2 DLG1 ANKRD46 CD99L2 YWHAE FYN MCTP1 CCT3 CTNNB1 TUBB6 PEBP1 YWHAQ PSMD12 NTM TRAPPC9 SIRT2 RPS13 FBXO41 DTX3 EEF1G CAMK2A DNAJA1 CACNG8 TMA7 SLC24A2 SH3PXD2A HGS LRRC57 HADHA STX1A CKAP5 PLAA ATG3 APOOL EPHX1 ATP2B2 CDS2 DOCK4 SHTN1 CCT2 PIP5K1C VPS35 NUDCD2 RAP1GAP PFDN2 SEPTIN6 CAPN1 MAPK1 GDAP1 MOGS ARPC5L DRG2 MYH9 ABR NDUFB3 DPM1 NAPA CRIP2 FSD1L NAPB PPP1R9A DPP10 RHOT1 CRACDL ANKRD29 RAB3GAP1 NCKIPSD ATP5MJ UBA5 NDUFB8 UGP2 CCDC127 IRAG1 ARHGDIA ARF1 CLASP1 HAPLN2 ARHGAP1 SIRPA NFS1 ATP2A2 PDCD6IP GAP43 MRPS33 PPIL3 RPL10A QARS1 EXOC5 SNCG LRRC8A RAB7A SRCIN1 SLC12A5 TRAPPC3 PSMD6 TMX3 PSMD14 PRRT2 NONO OMG QDPR COQ10B VARS1 MT-ND5 NF2 MYH14 PRDX2 ACADVL OXSR1 LY6H G3BP2 AP2A2 CD47 MAP6 RPL12 IPO9 ACSL6 COX4I1 SLC25A22 PPP6R3 ATG12 FIS1 GSTM3 SYT3 XPO1 ETFB ARFGEF2 KIF2A RHEB AIFM3 SNRPD2 RTRAF DNAJB14 TUBB RPTOR OXA1L CACYBP PHF24 CAPZB LIN7A LPCAT1 ASPH PRKCA ARPC3 TTC7B ARL6IP5 UBFD1 AK1 PSMD1 CAMK2B CALM3 SYN2 RACK1 EXOC7 CAPG APBA1 MTDH NECAB1 CNTN1 CAMK2G MTX1 PEX19 AKAP12 SKIC8 SEPTIN2 CYLD SHMT2 MTX2 RNF141 PSMD3 PPIF GNL1 NDUFV3 C1orf198 SRP9 CRMP1 NFASC PTPRS STXBP5 ATP6V1H KRT5 PPP1R12A MAP1S GIT1 DNAJA4 CACNA1E NPTN HPCAL1 RPS15A BIN1 NDUFS8 RELCH ELOC DNAJB6 AUH IDH2 PRKDC ARHGEF7 ADD3 SRGAP2 PTPRF VPS35L TCP1 LIMK1 RPS20 RPLP0 CRBN SCAMP4 PDHB WDR45 DECR1 PAICS DSTN MBOAT7 PSMC4 CEND1 RAB23 RTN1 VAMP1 GAD2 RPL24 NBEA SFXN1 MAPRE3 FAM171A1 SERPINE2 CCT5 RPS23 OLFM3 HSPE1 EPB41L4B RPL7 VPS51 PCMT1 NCDN TMEM33 SPTB SGIP1 PCYOX1 ATP5MG CAMKK2 ALDH1L1 TMEM126A FLII RTN4 TBK1 LRRC47 NIPSNAP2 FMNL2 ITGAV H1-0 EPB41L1 EPN1 MACF1 CAMK1D NDUFA11 AP2B1 AP1M1 MTHFD1 PIN1 RAB10 SRSF1 CASK MRPL24 DNAJC19 WDR1 EPRS1 PIP4K2C GET4 ABCE1 DPYSL2 TWF2 GRM2 STX1B MT-CO2 ABAT LRSAM1 CAMK4 CMPK1 NME2 ATP6V1B2 PICK1 CSDE1 ARHGAP21 STAT1 PLCB1 P4HB BMERB1 DIRAS2 HSD17B4 DYNC1LI1 RCN1 INPP5A HSPD1 EEF1D HMOX2 LYZ REEP2 RALGAPA1 TRIM3 CORO2B EPS15L1 ABLIM2 CNRIP1 VCAN COPS4 SLC25A25 PTGES2 EIF4G3 RAE1 ESYT2 ATL1 GYG1 GNAQ GRIA3 ARFGEF3 ASPNAT PSMD2 MAP1LC3A TUBB3 ANK3 SUB1 NT5E FXR1 MCCC1 FAIM2 MAP6D1 PTDSS1 MARK2 DPP6 CHMP2B RAB3C GSTO1 RPL18A PITPNC1 CFL2 BBOX1 TXN PMP2 TIMM50 CD59 PPP6R2 VPS29 ICA1 ANXA1 MOB4 SLC25A5 FRRS1L HNRNPA2B1 SLC44A2 YKT6 SEZ6L2 PPP2R2D GPX1 COX5B KRT2 PPID CLU TNR ATP5F1A RPL19 PGAM1 PDE12 COMTD1 NRGN CLCN7 SYT1 MFN2 AMPH PRMT1 VDAC2 MTMR9 GSK3B RPL8 VCP ANXA11 GFOD1 SWAP70 SH3GL2 SAMM50 DYNC1I2 PSD3 SH3GL1 ANKS1B MTFR1L SLC25A11 EARS2 CORO1A GOT2 MTCH1 TXNDC5 SAR1A GNAZ FH MTCL3 RAB39B RPS11 NDUFB4 SLC4A4 SNX30 HK1 YWHAB MLEC MRPS25 SLC25A23 GPD2 PACSIN1 MTX3 DHCR7 NIPSNAP1 ENO2 TJP1 RAB31 ACTR3B CRTAC1 GDI2 HYOU1 ARPC4 TIMM44 NME3 PALS2 GPM6A CISD2 NDUFC2 SPARCL1 EHD1 ACOT7 CCDC136 FIBP GPHN TPP1 FKBP3 ANXA2 ENO1 IDH3A HBS1L ATP5F1B FRY CLTA UFC1 ETFA MLST8 CERS1 ARF6 COX5A INF2 SLC8A2 FHL1 BRSK2 QKI PHYHIPL CDK5 HSPA9 STX5 YWHAZ PHB2 NCEH1 AAK1 SMAP1 PYGM BCAS3 STXBP6 GJC2 KIAA1549L TKT ATG2B OSBP EPHX4 GNA11 CTTNBP2NL NEGR1 EIF3A COPB1 MYL12B NDUFA8 LGALS1 RPL23 VPS8 EBLN2 EEF1A2 KIF3B EIF4G2 MAG RARS1 HARS1 CHN1 USP9X RIMS1 RUVBL2 ASAH1 PDCD6 TPM3 DUSP3 COX6C PITPNA AHCYL1 HAPLN1 UBXN6 MBP PSMA5 BRSK1 LONP1 PYGB SYN3 GABBR2 TUBB2A PPP2R2A PRRT3 CEP170B CYRIA PARK7 CRYM RPS8 NDUFA10 SEPTIN7 MAPT MDH1 PPIB ITPK1 RIC8A DDX3X DLGAP2 GRIA2 SNCA GNB5 ANXA4 SLC3A2 ARHGAP32 NSMF SCD CHCHD3 MROH1 GPI MAP1B OAT VAMP7 VMP1 SCCPDH ZFYVE1 DLST YWHAG TRIM2 CLASP2 MRPS27 NPEPPS PLCL2 HSPA2 NDUFV2 CHMP4B STT3A CHMP6 RAB14 ATP6V1E1 GSN PTPRN2 PSMD5 PHGDH HNRNPH1 PGAM5 MT-ND1 APOD ARL8B SYNGAP1 RAB8B SNAP25 RPS9 RPN1 PRUNE1 UPF1 NDUFA2 TRAPPC8 MAL2 NSFL1C ATP1A3 MGST3 NAPG EHD3 GUCY1B1 CKB HRNR PRXL2A CRAT WFS1 DIAPH1 TMEM11 FSD1 SKIC2 COPS5 TRAF2 LRPPRC SH3BGRL2 EXOG DMTN SUCLA2 RAN PSMC3 RAB5A UBL4A RPL27 EDIL3 ATP6V1G2 ASAP1 KCTD12 UQCC1 BASP1 CCT7 NDUFB5 GRIPAP1 PIP4K2A RPH3A STXBP3 AP2S1 MT-ND2 DARS1 GK GAD1 ECI2 DNAJC13 GSK3A AARS1 DNAJC6 MTARC2 NEFH ACSL1 PANK4 CHMP3 ATP5MC1 EMC2 RPL34 SUCLG2 ARHGAP44 KYAT3 TOMM20 ADD2 CAB39 ACAT1 ATP5PB MFF KIF21A SLC4A10 ATP6V1F HECW2 SYNGR1 SPTLC1 CSNK2A1 HSPA4L RPS27A STXBP1 AFDN MAPK8IP3 PICALM S100A13 TBC1D17 ARHGAP35 SLC39A12 RPN2 ELMO2 MRPS34 ARFIP2 SNX1 WDR13 DLGAP1 PLXNA4 AK3 MADD ARHGEF2 WDR26 TMEM205 UCHL1 ABCA2 RPS6 PDK2 SLC1A3 SEC14L2 KPNB1 DCTN4 CTBP1 STOM MTMR6 CASKIN1 CA4 SEC24C BABAM1 WARS2 SPART CPNE8 H1-4 IARS2 OPA3 DTD1 MUC15 HSPB1 MAPK3 MTCH2 MRAS SLK ARF5 PACS1 SYNJ1 PFKL ESYT1 FMN2 RPL9 RAP1GAP2 CD9 CDK18 APP PALS1 PTGES3 CRKL YARS2 NCAN ADSS2 GANAB CTNNA2 RAP2A DDAH1 PSMD8 ARHGAP26 H2BC18 COX7A2L ATP1B1 KRT9 SLC25A4 ILF3 DSC1 DCTN1 GFAP NCS1 MARCKS NCKAP1 ITSN1 OPA1 NECAP1 GNB1 S100A1 ME3 TUBB4A ACOT9 GDI1 GABRG2 RHOB KIF3A SYT2 CNPY2 TNC GALK1 ALDH6A1 CNTN2 TMT1A INPP1 GLRX3 SH3BGRL SLC12A2 CARS1 ATP6V0D1 PSMC5 RHOG SNX3 RPS21 CCZ1B DBT RPLP2 ACO2 PBXIP1 PCBP2

Column: 42003_2023_4961_MOESM8_ESM.xlsx-S6-external_gene_name
Caption: reduced in AD + P had available corresponding gene-based tests of association (Supplementary Data **6**)  Supplementary Data 6
Genes (239): NFASC TBC1D9B CTTNBP2NL PC PRKCB MLC1 BCR OGT AGAP2 PPP1R9B MAP2 FARP1 ABR ARHGEF2 GPHN MVP HBP1 PDK3 LIMCH1 DDX1 MAP6D1 NEFM SLC27A4 GOT2 ATP13A1 INA CEP170B AHCYL1 SYNPO MCCC1 SNCG PANK4 ACTN2 RAB21 AARSD1 ASAH1 LRRC47 PTPN23 TOMM20 TBC1D17 SRCIN1 TPPP3 PHACTR1 ITPKA RAB3GAP1 HIP1R CDK18 RHOG MYO18A CTNND2 AFDN MYO5A PRKAG1 RAPGEF4 CLDN11 DHRS7B IPO5 TUBB4A GRIPAP1 ATG2B ALDOA SPTBN2 DPYSL4 CAMK2A SYNE1 TBC1D10B EXOC7 DOCK4 GLIPR2 LARP1 DLGAP2 FBXO41 PITPNM1 IQSEC2 RYR2 UBE2Q1 ANK3 SPTBN4 USP5 MACF1 SBF1 SHC3 PPFIA2 WDR47 MAP4 AK5 TRIO RAB3GAP2 MUC15 QDPR C2CD5 SEPTIN10 GAS7 COPB1 NEDD4L PALS1 GDI2 FMNL2 DLGAP1 SEPTIN4 ANLN INF2 SKIC2 FMN2 SYNGAP1 EXOC4 USP9X PRKCE MICAL3 CDC42BPB SEPTIN8 TLN2 LRSAM1 FTH1 NCALD VPS16 DYNC1H1 WDR26 EIF4G3 TJP1 CRACDL ADCY2 BSN CTNND1 VPS8 MTMR9 WNK2 RASAL2 DTX3 PRKCG HSPA2 CASKIN1 CLIP2 DMTN CRBN LIMK1 CAMK4 CLASP2 STAT3 MARK2 CYLD GJC2 SNPH ARFGEF1 AHNAK2 MYH14 ACTN4 PPP6R3 CNTNAP1 PADI2 PLCL2 TSC1 CKAP5 PLP1 FAM171A1 PLEC CAMKK2 TUBB STAT1 LRPPRC RAPGEF2 TSC2 DIAPH1 APBA1 PRKCI AKAP12 APOD MAP7 TPP1 ARHGAP21 EXOC1 TBK1 UBXN6 FLII SND1 WIPF3 TRAPPC9 UBA6 MCTP1 CRIP2 CLASP1 DCLK1 PEX19 SPHKAP MOG CEP170 RUFY3 CC2D1B SH3PXD2A MAP1A TGFBRAP1 PICALM DMXL2 DLGAP3 PPP1R12A ARFGEF3 ACTN1 TRAF2 FTL BAG6 ELMO1 PPFIA3 ARFGEF2 ACACA FRY RALGAPA1 CORO7 DPYSL5 DLG2 AHNAK CAMK2D CAPN1 ETFB BRSK1 SPTBN1 SNTB1 MROH1 SPTB CPNE4 OPTN DDB1 PEX5L MTOR CTPS1 ALDH7A1 PKM PSAP CASK TNC MAP1S MYH9 PPP6R2 STK39 UNC13A IQSEC1 YARS2 RIMS1 CNP MAP1B

Column: 42003_2023_4961_MOESM11_ESM.xlsx-S9-Gene
Caption: subset of 201 proteins most disrupted in AD + P (Fig. 3, Supplementary Data **9**)  Supplementary Data 9
Genes (1370): PDE2A ATP5PO CCT7 GNAQ NAP1L4 GPHN AHCYL1 VPS50 PREPL ATP1A1 IQSEC2 HSD17B12 DDAH1 MLF2 NDUFB4 MAPK1 ARHGEF7 KIF2A HSPA9 MDH2 FIS1 ATP5MF DDB1 DHX30 NPEPPS PPP2R1A CLASP2 MAOB EHD1 MAPK10 FH NEGR1 ACTB RUVBL2 WASF1 VPS45 AHSA1 RUVBL1 DPYSL3 ARL6IP5 PPP1R9B NDUFAF4 CLPB CYFIP2 CNDP2 NECAP1 MTCL3 DNAJC11 CNRIP1 CADPS PRKDC CARS1 CLDN11 HSPH1 RPL10A CADM3 TUBA8 MAPK3 SDHA DYNC1LI2 SEPTIN9 SLC25A4 HSP90B1 PDCD6IP ATP9A CYCS ACAT1 RAB3C ATP5ME SYP GNA11 DLG1 CAP1 RPL9 ATP2B2 ATP5F1D TNR GNAI2 ETFB TUBB4A PBXIP1 OPA1 USP10 ABI1 PACS1 YARS2 MACF1 DNAJA1 DPYSL5 RPL11 KRT1 SYNCRIP SEPTIN7 NDUFA10 DCLK1 IQSEC1 NCAN ARHGAP35 RELCH RPS2 PITPNM1 PPP6R3 SEPTIN3 PFN2 ENDOD1 COX4I1 REEP2 RPS21 CPNE6 CYB5B KAZN PFDN2 CTNND1 RHOG SQSTM1 DNM1L RAB5B RAP2A ACACA MYL6B RAPGEF2 MFF NME2 PPP2CB CRAT NDUFA7 EIF4G2 TRAPPC3 LANCL2 MOBP ABCE1 SYNPO ANXA11 PRKCG HARS1 DPYSL2 BASP1 QKI UBA5 OLFM3 PCMT1 ARFGEF3 ANXA7 CTSD DYNLRB1 LARS1 WDR1 PSMD3 SLC12A5 ISCU VPS35L EXOC6B NBEA PHYHIP CACNA1E RAB10 SCYL1 RHEB SPTB RTRAF CACYBP LETM1 FIBP SGIP1 PC TPPP ATCAY GUCY1B1 HSPA4L COMTD1 PGRMC1 LARP1 RAP1GAP2 STT3B FARP1 ATP6V1B2 VCP VIM RPL19 MTHFD1 DYNLL1 AKAP5 AK5 PGAM1 CAMK2G ATP5F1C SLC27A1 ALDH2 TFAM GIT1 VPS29 WNK2 TUBB2A UQCRC2 NCAM2 ELOC TWF2 ARL8A PSMD13 GRIA2 PTDSS1 RGS7 CHMP4B KPNB1 BRSK1 SEPTIN8 ARHGAP32 ANKS1B TRIM3 TSC1 RAB6B GRK2 UFC1 SYN3 CRMP1 DDX6 PLCL2 SNRPD2 PHGDH BNIP3 MYL6 PTGES2 PDK2 RPN2 MICAL3 MAP2 GPI CCT3 PSMC2 NIPSNAP1 AARS1 ABAT NEDD4L NDUFA2 KCNA2 USP7 CSRP1 PTPRZ1 RPH3A ADGRL1 CHMP6 FBXO2 TNPO1 CSNK1E PTPN5 PSMC6 APP GLUD1 FLII HNRNPA2B1 AP3M2 MYH10 TRAPPC4 MYO5A RPN1 GLUL RGS17 CIT HSPA2 PCSK1 PDXK PITPNC1 TMOD2 SYNJ1 DLG4 TSC2 RPS23 COX6C KNDC1 TBC1D17 GSK3B SOD2 SARS2 GPM6A RIMS1 TPM1 CLIP2 SNAP91 MYL12B PRDX5 GABRA1 MAP2K4 PRKAR2B NRGN PSMD5 AIFM1 ANK2 RAB5A TIMM44 PDCD6 ZFYVE1 NF2 EEF1G DTX3 ASPNAT AIFM3 COX5A CAPN5 CBR1 SCO1 DTD1 TCP1 RPS20 SYN1 CANX MPP1 CDC42BPB SAR1A RPS17 RPS4X CTNNA2 DUSP3 RPTOR RPS7 UBR4 ECHS1 NSF ATP5F1A PTPN23 PSAP EXOC1 SRPRB CSNK2A1 ARL8B PALM GOT2 PLEC LRRC40 SEPTIN5 NEFL COPG1 ATP13A1 CFL1 ARHGEF2 RAB3GAP1 MAPK8IP3 AP2S1 MRPS34 RPS25 MAG EPN1 PSMA4 SH3KBP1 IMMT RPS18 PPIB RUFY3 SEC23A UQCRB MRPS27 RAB14 BAIAP2 NDUFB7 HSPD1 SHMT2 PLPP3 L1CAM PCBP1 CAMK2A MBP GNAZ RAB39B TBC1D10B SACM1L G3BP2 OXR1 FSD1L HSPA4 PDIA3 NEFM BRI3BP MAP4 ACAA2 LRRC57 RARS1 SYNGR1 ACADVL PRODH KIF3A GFOD1 PTPA DLGAP1 DIRAS2 CKAP5 CD47 CEP170B CTNND2 DAAM1 NCAM1 PI4KA AGPAT5 MGST3 EEF2 P4HB ERC2 CMPK1 NUCLEOLIN SFXN5 DYNC1I1 TUFM MAP6 ARL2 ASAP1 HAPLN4 ATG2B TUBB4B LGI1 NAPG EMC1 CFL2 PHACTR1 SNPH CACNB4 LGI3 ATP5F1B LYPLA2 TOLLIP LRRC47 HTRA1 CRTAC1 PURA KGD4 PSMB6 RAP2B HOMER1 RTN1 RAB8B MLEC PRXL2A CHCHD6 CKAP4 TMA7 PFKL MRPL3 RPS12 TRAP1 EFR3B WARS2 ARHGAP39 EIF4E RPS16 GAP43 GET3 PSMD11 ENO1 GNA13 VDAC3 UQCRH RAB22A LDHA C2CD5 STXBP6 SLC25A22 OXA1L FKBP3 PIP4K2B SEPTIN11 EEF1A1 NDUFA12 CLU OSBP TOMM40 NDUFS7 HDHD2 NDUFA6 MOG ATP6V1D TUBA4A FRY CAP2 DLGAP3 STXBP5 PRRT3 CERS1 GDI2 MICOS13 CPNE8 VPS51 ROGDI SRR RPS3 GNAI1 SPTAN1 UQCRQ GABRB1 H1-4 KCTD12 GDI1 HACD2 PYGM AP2B1 RPL34 TMEM205 CD99L2 HSDL1 RHOT1 PSMD4 ACTR3B CNTN2 AP2A1 IDH3G UQCRC1 ALB VPS16 PEX5L NECAB1 RPS8 ATP6V1G2 PTGDS UQCRFS1 CDS2 RPL7A PYGB YWHAG SLC16A1 CSNK1A1 FLOT1 WDR7 RAB23 CKB ATAD1 NDUFV3 DYNC1I2 CLASP1 CPT2 RAB11FIP5 RAPGEF4 PPIF RRAS2 NME1 EXOC7 HSP90AB1 HADHB ADD2 TRAPPC9 EIF4H MTOR SET NCKAP1 ITPR1 AFDN AP2M1 SCN2A CSDE1 NDUFB5 USP5 PDHX RPL18 PRRT2 RHOB MTDH GABBR1 TECR ALDOC NDUFS4 FMN2 HSP90AA1 TSG101 ADD3 RPL31 TPI1 HADHA BSN SV2A EEF1A2 NDUFA5 SH3PXD2A CORO7 CDH13 CAMK2D CDK18 BECN1 FASN CAPZA1 MAP6D1 SEPTIN6 CASK NDUFAF6 GLS RHBDD2 FAM171A2 PAICS DLD ANXA6 HPCAL1 ANLN TUBB6 ATP5MG LRRC59 PRKAA1 GRIPAP1 GNB5 EIF3C PSMC4 SUCLG2 RPSA PPIA EPB41L3 EXOC5 MTCH2 NPTN RPS6KA2 RPL8 HNRNPU LONP1 GRM3 ATAT1 SNTA1 MYH9 HBS1L PDPK1 DOCK4 DMXL2 CYB5R1 TUBA1A SYN2 MYH14 AFG3L2 OLA1 DYNC1LI1 WDR13 NONO NCK2 SIRPA MBOAT7 ACTN2 DGKB FARSA ARPC5L HNRNPA3 OLFM1 RPL14 NCS1 MOGS PCCB PHF24 UFL1 RANBP1 PIP4K2C LDHB PTPN9 RYR2 IGSF8 CAPN1 SRGAP3 NAPA CST3 PICALM ADAM23 MAL2 ALDH5A1 OXCT1 MAIP1 CAMKK2 DLGAP2 TLN1 RTCB MAP7 EHD3 WFS1 RPS11 RPL17 MTMR9 RPS6 NCALD ECHDC1 ALDOA PEA15 PSMA5 MADD RTN4 CAMK2B SLC2A3 UQCR10 GAD1 EIF2A ABHD12 SLC1A3 VPS26B PIP4K2A NDUFA11 GABBR2 MAPT CAPZB ARHGDIA FAM120A CNTNAP1 SCAI CORO2B GAD2 PARK7 MAP2K1 WIPF3 ARPC4 PSMD12 PFKM BMERB1 VARS1 SCAMP5 EXOC4 SBF1 AK4 LPCAT1 GLRX3 EMC2 ITPKA UPF1 CLTC PLCB1 RPS9 RPL27 AGK SH3GL2 TKT FBXO41 ELMO2 RTN3 PKM ARPC3 DIAPH1 RPL5 GABARAPL2 ATL1 STX1B RAN ATP2B1 CTTN VDAC1 CLTA COQ10B ANKRD46 CHMP2B ATP6V1C1 BCAP31 ATP2B4 LRRC8A RPL13 SYT3 DLG2 GSN VAPA PTPRN2 VCAN SH3BGRL MLC1 TNC SRI ITM2B AP1B1 SLC1A2 RAB18 MCCC1 MARK2 DNAJB14 CRYAB GAS7 CDK5RAP3 YKT6 MRAS NDUFA9 KIF21A PRAF2 ARCN1 ENO2 SDR39U1 RPL12 GAPVD1 NAPB CCDC6 RPLP2 THY1 SNX5 PSMD14 COX7A2L RPS27A NDUFS5 DLST EPB41L2 COXFA4 NCKIPSD MACROD1 SLC25A3 CAB39 EIF4G3 PSMD2 NSFL1C TTC7B COPA ACO2 TLN2 YARS1 STXBP3 IARS2 GABRB2 UBXN6 PSMD8 DPP6 HYOU1 THEM6 BCR PACSIN1 ATG3 GDAP1 MCCC2 DBNL STK39 EPRS1 GNL1 MT-ND2 KRT2 CCT8 DPP10 GNAO1 VMP1 ACTN1 CALR DCTN4 ARPC2 MRPS25 NDUFB3 SLC17A7 RPL23A ATP1A2 PGBD5 SUB1 UBE2N TGFBRAP1 FAIM2 PLXNA4 ROCK2 TMEM11 PIN1 SRCIN1 QARS1 PRMT1 TMEM35A YWHAB DSTN NPM1 ABR RAB1A EIF2S1 RAB11B KCMF1 DNAJA2 CLTB S100A13 HP1BP3 CAMK4 MPP7 ELMO1 MAT2A RPS13 CISD2 CISD1 ITSN1 HTT DNM3 ACAN YWHAQ GRIA3 SEZ6L2 VPS53 MYO18A ATP6V0A1 RPL30 CCDC127 HSPA8 VSNL1 HACD3 SEPTIN2 CCT6A MAP1A NDUFA8 AIMP2 GLRX5 RAB35 MVP MRPL47 SRSF1 ACTR3 NFASC FTH1 TUBB3 MAP1LC3A SYNE1 NGEF EEF1D MTMR1 TJP2 FLOT2 GJA1 FSCN1 DBT CTNNB1 CYRIA TBK1 ARFGAP2 ALDH6A1 EIF4A2 H1-0 NDUFV2 LIN7A AP3B2 HUWE1 NDUFV1 MTFR1L HSPA5 STRN3 SPAST ALDH1L1 KBTBD11 CDC42EP4 AGAP2 NIPSNAP2 ATP6V0D1 ASAH1 GK STX12 RALA COPB1 ACTR2 MCTP1 PSMD6 NRN1 NFU1 HSPA12A DBN1 PEX11B CEP170 TAGLN3 RAB7A GSK3A AGPAT3 PFKP ATP6V1A TOMM20 DMTN LETMD1 CS OTUB1 NSMF CC2D1A STIP1 ZNF207 SLC25A12 NDUFAB1 EIF3A RPL6 COPS2 DCLK2 MAPRE2 DNAJB2 SLC4A10 HGS ADSS2 PADI2 FMNL2 PCBP2 RPS14 KRT10 ME3 SYT2 GLIPR2 IARS1 CACNG8 YWHAH HSD17B4 RPL24 ACOT7 ANXA4 CNP RACK1 RPS15A RPS5 DYNC1H1 PSMC3 GYG1 PPFIA2 AK1 DNAJB6 IPO5 MRPS33 STRAP FRRS1L SEPTIN10 APBA1 VPS35 RPL23 SNAP25 BAG6 NCEH1 DNAJB4 ATP6V1E1 VPS52 KIF3B SYT12 RPL28 ACAD9 MAPRE3 GABRG2 CAPNS1 NAP1L1 SPARCL1 ATP5MC1 SMAP1 PRKCE SPTBN1 DST KARS1 TOMM70 SNX27 GPX4 GFAP PPP1R12A REEP5 DCTN3 CDH2 SLC8A2 RAE1 CEND1 SEPTIN4 EDIL3 HECW2 INPP4A BCAS1 KCNAB2 CHMP3 GOT1 PRKCA ALDH18A1 ILF3 STRN PPFIA3 KIF5C IDH2 STT3A OGDH ACSL6 SEC14L2 ARHGAP26 PITPNA SGTA MOB4 TMX3 ATP5PD DDX1 NDUFS3 CCDC136 GPR158 ATP6V1H AP3D1 ALDH7A1 CCT4 EPB41L1 ARF6 MAP1B PPP3CA HSPE1 EIF5 RALGAPA1 SND1 MARCKS KRT5 AGAP3 OPA3 TANC2 SNX1 PRDX1 MAOA CDC42 RPLP0 RPL7 UBA1 RPL15 NDUFB8 ACTN4 SMAP2 ATP5IF1 PRKCB PDHB SLC25A23 TBCD HK1 SERPINE2 DARS1 HADH NDUFS1 EPS15L1 SRC CD81 DRG2 AQP4 HNRNPDL CAND1 ANK3 OGT CSE1L CCT2 DIRAS1 SIRT2 GPD2 HAPLN1 AP2A2 ATP6V1F TJP1 HIP1R KIAA0513 PTRH2 YWHAE VDAC2 SH3GL1 PGAM5 RPL3 AK3 ENPP6 SLC25A5 ACTR1A GIPC1 CDK5 PPP1CB NDUFB11 PTGES3 DPYSL4 FKBP8 SDHB RAB3A DNAJA4 PAFAH1B1 GHITM SCCPDH C2CD4C NEFH ECI2 CAMKV OMG CA4 GNB1 ADAM22 VCPIP1 DECR1 ATP1B1 LRPPRC OSBPL8 PA2G4 MAP1S TXN GAPDH ARHGAP44 FXR1 RPL18A ACOT9 FSD1 ANXA1 SCFD1 VAMP2 LSAMP GSTO1 DCTN1 NDUFA13 RPL35A SLC3A2 CASKIN1 PTPRS ABI2 CAMKK1 LLGL1 PLP1 MTX1 ARHGAP21 ANXA2 NDUFB9 PHYHIPL LIMCH1 SLC4A4 HNRNPK PRKAG1 PRKAR1A CCT5 STX5 RPS28 GSTK1 UCHL1 TMX2 ATP1A3 BCAP29 PDXP TPM3 FKBP4 CRIP2 IDH3A AUH PRNP UBL4A LY6H RAB3GAP2 NDUFB10 INA BRSK2 HMGA1 MRPL27 PALS1 ARPC1A RPL10 GDAP1L1 COPS4 RPS19 DHRS7B ATP8A1 GABRB3 RPL22 SYT7 RIC8A NDUFS8 PSMD1 YWHAZ PSMA1 CPNE4 MDH1 DNAJC6 APOOL PRDX2 AMPH MAP3K5 SSBP1 NDUFS2 TPPP3 GRM2 NTM CHID1 PRDX6 FYN BCAN PSMC5 OAT SYNGAP1 TSLIG3A GDPD1 WASL ECH1 SLC27A4 ARF5 PALS2 ACLY CHMP1A ESYT2 RASGRF2 MRPL24 SUCLA2 BIN1 SPHKAP CORO1A ARMC10 DNM1 TBL2 WDR37 DNAJC19 TMEM126A COX5B HAPLN2 UNC13A GNB2 ATP2A2 SAMM50 ARFGAP1 ALDH3A2 PPID SEC22B MFN2 PPP2CA CYLD SUCLG1 ADD1 TPP1 PIP5K1C NDUFC2 UGP2 PEBP1 SFXN1 PHB2 SFXN3 TMEM33 TRIM2 ADCY2 BCAS3 AP3S1 FN3K EXOG NCDN DLAT MARS1 COX7A2 INF2 RAB21 DPM1 STX1A GAK ATP5PB NDUFB6 CHCHD3 GJC2 OPHN1 NDUFS6 PPP6R2 ABLIM2 GANAB TIMM50 WDR47 ETFA SLC12A2 MTX2 FARSB AAK1 EFHD2 PCLO CNTN1 MRPL50 SYT1 SRGAP2 USP9X CRKL DDX3X SLC25A11 ARHGAP1 MPP2 KCTD16 CAMSAP3 C2CD2L MTCH1 DNAJA3 HMGN2 NT5E STXBP1 CORO1B QDPR RPL13A TRIO RPLP1 SFPQ FECH MUC15 HNRNPH1 PSD3 PSMC1 COASY RNH1 SRP9 PDK3 LANCL1 NFS1 RPS3A PDHA1 EZR EARS2 BDH1 PGK1 CYC1 SH3GLB2 PPP2R2A EPB41L4B GPX1 RAC1 MTARC2 SH3BGRL2 DCTN2 PTPRA RAP1GAP SLC25A25 ADGRL3 ACSL1

Column: 42003_2023_4961_MOESM9_ESM.xlsx-S7-Gene_perturbations
Caption: transcriptome were correlated with the PSD protein signature of AD + P (Supplementary Data **7**)  Supplementary Data 7
Genes (49): RNASEL DOHH FN1 PNPLA2 DNMT3B PCDH12 PFDN2 GNAS SENP1 DIDO1 FASN CHMP2A KLF13 LIPE KRT19 DOCK5 KEAP1 CAMK1 LCK ANLN DGCR8 SOHLH1 MAST4 TLR9 RPS6 CXCR4 RRN3 MTOR NR2F1 CCR5 RAG1 CTSK EN2 AKT2 SMAD2 LCP2 SOHLH2 ZIC3 INSM2 JUN TLK2 EXO1 CRKL ELF3 AURKB PPP2R2C GJB1 DNMT1 PTEN
